Paper: PMC4796035
Gene lists read by software from the paper's tables and supplementary files (Rummagene). Names were converted to human gene symbols, whatever the organism studied; row order is not kept.

Column: Table13.XLSX-UterineRelated_ForCIFBATQvalue-GENE
Caption: Click here for additional data file
Genes (38): STT3A, KBTBD11, FHOD3, TPRG1, DOCK1, CDH4, TMTC2, TRIM5, GLI3, GPC6, NELL1, KHDRBS2, FREM1, TMEM64, GRM5, IRX3, ZNF254, SERP2, HEXIM2, NEK1, RPP25, PKNOX2, PIK3R5, PRIM2, CEACAM18, FGF22, PIK3R6, SORCS3, NBPF1, FHIT, ZNF717, FANK1, SUZ12, SRGAP3, TMEM156, SNX29, ZNF208, SACK1E

Column: Table14.XLSX-UterineRelated_ForCIFBATQvalue-GENE
Caption: Click here for additional data file
Genes (86): TMEM64, PIK3R5, CECR2, METTL2B, USP20, SLCO3A1, FREM1, MIDN, LCT, PLGRKT, PKNOX2, LIMA1, B3GNT7, BPIFC, NECTIN2, ZDHHC11, GGT5, DOCK1, COL6A3, PRIM2, COL4A3, PIK3R6, CLSTN2, MICB, HDGFL2, RAD51B, CACUL1, KIFAP3, PDE4D, PCDH15, EFCAB11, EYS, ZNF385D, IL12B, KCND3, IGF2BP2, SPMIP10, NEK7, ZIK1, HLA-B, OSBPL11, PITPNC1, CCZ1, FHOD3, IFNAR1, ARID3A, DAB1, RBFOX1, TEX36, FREM2, PRSS54, ERBB4, AK3, ENTREP2, SDHA, RPP25, CDH4, CCDC146, KLHL29, SLC41A2, ITPR1, KCNIP4, GLIS3, ALDH7A1, MYBPC1, LTBP1, TYW1B, SYNPO2, NMS, KCNJ12, DPP6, ANKRD18A, ZNF468, CPXM2, UBLCP1, OCA2, EXOC4, ANXA8, TP53, ACIN1, SORCS3, SLC14A2, KCNH1, CATSPERE, NOVA1, FARS2

Column: Table15.XLSX-UterineRelated_ForCIFBATQvalue-GENE
Caption: Click here for additional data file
Genes (12): RIN3, DPP10, UNC13C, PLCB1, CLCN3, LPAR1, CADM2, OR8I2, PRMT3, NEK1, CCDC27, KHDRBS2
